Source: Rummagene, which extracts columns of genes from supplementary tables. Genes are given as human symbols even where the study used another organism, and not in the table's order.

Genes (21): SBF2, CYP2C8, CYP3A4, CYP1B1, FGD4, EPHA5, FZD3, TUBB2A, PITPNA, ERCC2, SLCO1B3, ABCC2, ABCB1, XKR4, CYP3A5, GSTP1, SLCO1B1, EPHA6, ERCC1, NDRG1, CACNB2
Column: CTS-15-2403.nxml--Gene
Caption: (utilizing reported or calculated ORs and HRs) for each selected gene using the “dmetar” **2**  Meta‐analyses resultsABCB1ABCC2BCL6/CACNB2/CAND1CYP1B1CYP2C8CYP3A4*CYP3A4CYP3A5EPHA5*EPHA5EPHA6ERCC1ERCC2FGD4FZD3GSTP1*GSTP1NDRG1PITPNASBF2SLCO1B1*SLCO1B1SLCO1B3TUBB2AXKR4

Paper: PMC9579387
